Paper: PMC10855121
Source: Rummagene, which extracts columns of genes from supplementary tables. Genes are given as human symbols even where the study used another organism, and not in the table's order.

Column: ijms-25-01407.nxml-Table_1-UP-REGULATED
Genes (15): SIGLEC10 KRABD1 USP17L5 KRTAP19-2 KRTAP5-3 OR2T2 OR4M2 KRTAP10-11 SIGLEC11 OR6X1 MRGPRD OR11H12 KRTAP5-8 ID1 PRM3

Column: ijms-25-01407.nxml-Table_1-Unnamed_4
Genes (21): FN1 ARF5 HLA-E ATP1A1 ITM2B HSP90B1 ITGB3 MMP2 FKBP10 BSG SPARC PDIA6 APP CLU HNRNPDL SPP1 LAMB3 CTSD PSAP ID1 VIM

Column: ijms-25-01407.nxml-Table_2-Unnamed_4
Genes (21): LAMA5 PCNX3 NID2 TUT4 RAI1 ANKRD36 RTTN SREBF1 COL18A1 ARGLU1 NRP1 ANKRD17 CCN2 BIRC6 NUP210 ID1 PHF2 SPPL2B MRTFB B4GALNT4 PHTF2
